Paper: PMC3262533
Gene lists read by software from the paper's tables and supplementary files (Rummagene). Names were converted to human gene symbols, whatever the organism studied; row order is not kept.

Column: DERMATOLOGY2011-549870.pdf-2-PTGS2
Genes (5): CD24 EPHB2 PEG10 QPRT ZBTB6

Column: DERMATOLOGY2011-549870.pdf-3-Gene_symbol
Genes (47): ABCA8 ANKRD1 ATF5 BST2 CCL11 CDH6 CFD CHST15 CORO2B CRYAB ECM2 ERBB3 GPX3 IGFBP7 IL11 JAG1 KRT7 LGR5 LRRC15 LSP1 ME3 MEOX2 MFAP5 MIA MYH11 NOTCH3 OLFM1 OMD OSR2 PLAAT3 PLP1 PPL PRSS23 PTGDS RAB3B RARRES2 RELN RGS16 SEMA3B SOX10 SPARCL1 STC1 TFAP2A TGFB2 VEGFD ZNF365 ZNF423

Column: DERMATOLOGY2011-549870.nxml--Gene_symbol
Caption: more. Between those genes, 74 were upregulated in fetal cells and 93 were downregulated (**Table 1**)  Regulated genes in fetal banked cells compared to young banked cellsHOXA9GRIA1HOXC6HOXA5GPR37PTPRSHOXA10FLT1ITM2ARUNX1T1CLGNMPPED2SLC7A7EFNB2LPHN2KIAA0644CADM1CDH18FOXF1ASB9RBP1EIF2ARARRES1HSPA2RAC2KLHL23ANGPT1FBN2KRT19PHTF2AMOTCDH13PPP1R3CEDN3SCDPITX1TBX1PCDH7HOXB5SOX11LMO1SMPDL3AHOXD4HOXD3COL13A1ASPHPTPN11NTF3TGFBR1PTGS2QPRTCD24ZBTB6EPHB2PEG10L3MBTLIFIT1PDGFRAARF6ENPEPIGF2BP3HMGA2CCNG1MDKLOC552889ATP7BFKBP5MDM4PTNSKAP2AMPHGNSPKD2ST3GAL6KCNJ8CCL2SLC29A1CXCL1HBEGFIGFBP5PSG9INSRC10ORF116TM4SF1DSPMSX1PDLIM3COL7A1JAG1ZNF365MEOX2MFAP5GALNAC4S-6STPLP1CRYABNOTCH3OSR2ME3RAB3BCORO2BATF5CCL11SEMA3BSPARCL1CDH6LRRC15KRT7HRASLS3RARRES2PPLANKRD1BST2MIATGFB2RGS16TFAP2AIL11LGR5FIGFOMDABCA8ERBB3RELNSOX10GPX3DBC1MYH11LSP1PTGDSSTC1CFDIGFBP7OLFM1ZNF423ECM2PRSS23SCG2GATMAQP1CMAHELNIGF2NGFRGFRA2ALPLGAP43STMN2PTPRZ1TNFSF9AKR1C3WISP2ADH1CDIO2CHI3L1PLA2G2AHLA-DRB6HLA-DRB5NTRK2IGF1L1CAMAPODG0S2GPM6BCOL9A3CRLF1GDF10COMP
Genes (161): ABCA8 ADGRL2 ADH1C AKR1C3 ALPL AMOT AMPH ANGPT1 ANKRD1 APOD AQP1 ARF6 ASB9 ASPH ATF5 ATP7B BST2 CADM1 CCL11 CCL2 CCN5 CCNG1 CD24 CDH13 CDH18 CDH6 CFD CHI3L1 CHST15 CLGN COL13A1 COL7A1 COL9A3 COMP CORO2B CRLF1 CRYAB CXCL1 DIO2 DSP ECM2 EDN3 EFNB2 EIF2A ELN ENPEP EPHB2 ERBB3 FBN2 FKBP5 FLT1 FOXF1 G0S2 GAP43 GATM GDF10 GFRA2 GNS GPM6B GPR37 GPX3 GRIA1 HBEGF HLA-DRB5 HMGA2 HOXA10 HOXA5 HOXA9 HOXB5 HOXC6 HOXD3 HOXD4 HSPA2 IFIT1 IGF1 IGF2 IGF2BP3 IGFBP5 IGFBP7 IL11 INSR ITM2A JAG1 KCNJ8 KLHL23 KRT19 KRT7 L1CAM L3MBTL1 LGR5 LMO1 LRRC15 LSP1 MDK MDM4 ME3 MEOX2 MFAP5 MIA MPPED2 MSX1 MYH11 NGFR NOTCH3 NTF3 NTRK2 OLFM1 OMD OSR2 PCDH7 PDGFRA PDLIM3 PEG10 PHTF2 PITX1 PKD2 PLA2G2A PLAAT3 PLP1 PPL PPP1R3C PRSS23 PSG9 PTGDS PTGS2 PTN PTPN11 PTPRS PTPRZ1 QPRT RAB3B RAC2 RARRES1 RARRES2 RBP1 RELN RGS16 RUNX1T1 SCD SCG2 SEMA3B SKAP2 SLC29A1 SLC7A7 SMPDL3A SOX10 SOX11 SPARCL1 ST3GAL6 STC1 STMN2 TBX1 TFAP2A TGFB2 TGFBR1 TM4SF1 TNFSF9 VEGFD ZBTB6 ZNF365 ZNF423
